Paper: PMC11511811
Gene lists read by software from the paper's tables and supplementary files (Rummagene). Names were converted to human gene symbols, whatever the organism studied; row order is not kept.

Column: 41598_2024_77541_MOESM1_ESM.docx-0-Gene
Genes (20): AMPD2, ATAD3A, CHMP1A, CLP1, COASY, EXOSC3, EXOSC8, EXOSC9, PCLO, RARS2, SEPSECS, TBC1D23, TOE1, TSEN15, TSEN2, TSEN34, TSEN54, VPS51, VPS53, VRK1
